Paper: PMC5253685 (part 2 of 2)
Gene lists read by software from the paper's tables and supplementary files (Rummagene). Names were converted to human gene symbols, whatever the organism studied; row order is not kept.

Column: ncomms14122-s6.xlsx-2_fold_up-TargetID
Caption: Supplementary Data 1Differential gene expression analysis of PC3 cells exposed to 3 hr of WSS or static conditions Excel file containing differential gene expression analysis (P < 0.01); Static vs WSS
Genes (285): SERPINB2, TDG, ASB7, ACKR3, PDGFB, KRT6B, ZNF696, TERF1, RRS1, ALG3, PLPP6, NUFIP1, DNAJC30, TRAF6, SRFBP1, RHOB, ZNF680, MARS2, URB2, SLC25A24, ARMC5, SLC7A6, ZNF649, FA2H, AMDHD2, OASL, KBTBD8, KRTAP1-5, SAMD9, RBM38, ZNF416, SERPINE1, GLIPR1, ZNF551, RASL11B, UTP3, AFG2B, OSBP2, AMY1B, CLDN1, SNAPC4, EXOC8, WT1, LTB, NUAK2, SLC39A9, MT1H, NOL8, TNFRSF1B, IL24, RTL6, MT1A, BCLAF1, LRRC3, ANKRD1, CDKN1A, PLOD2, PGBD2, DDX11, LIF, MED7, CYCS, OSBPL7, DAGLA, NOP56, SNAI2, CCN2, KRT34, DENND3, PYROXD1, SRSF7, ONECUT2, RBM12B, ZNF215, THBS1, TRMT10C, ZNF670, MEF2C, NUDCD1, PTPN2, DHFR2, ATXN7L2, FOSB, NR2C1, PUM3, RFESD, PIGM, ADAMTS6, PLD6, ZNF200, TNFAIP3, PLK2, ZNF473, KRTAP2-1, SNAPC1, FZD9, CLCF1, FCMR, KLF10, FRMD6, SCNN1D, CD83, ICAM1, NEDD4L, ADRB2, IRX2, PCDH7, BDNF, CPSF6, ICOSLG, ZNF134, POP1, KBTBD6, PTGS2, MBLAC2, KRT6C, ZNF658, DYRK2, EHD1, TAGLN, TGFB2, HSPA1A, ZNF610, MAFF, ITGA3, FAM43A, MAT2A, CEMIP2, UGT2B7, ZNF697, KRT75, DNAJC11, GCH1, ZNF18, ZNF565, IL6, IRF1, ZNF485, DBR1, DAPP1, LAMB3, TMEM177, SLC30A1, KRT17, WDR5B, FUT4, PFKFB2, CSF2, PHLPP2, NOCT, ZNF543, ZNF525, ZNF614, VPS36, CDK5R1, GABPB2, LCMT2, MT1E, METTL1, ZNF761, GRWD1, MAK16, AHCTF1, TXNRD1, PNO1, OSGEPL1, BACH2, ZNF420, ACTG2, DIDO1, NFKB2, CCN1, MED13, ACTRT3, RRP12, ZNF256, HBEGF, AKAP12, MT1G, KRT80, TADA2A, UTP23, CYP4B1, CYP1B1, SLC35G1, VCL, ZNF468, GABPB1, DCAF4, MOCS3, HSPA8, MPHOSPH10, RELB, OTUD6B, ST3GAL1, WDR89, IL1B, MAP2K3, PPARGC1B, KTI12, GADD45B, G0S2, EPM2AIP1, FKRP, NFKBIE, CYB561D1, LMO7, PTPRR, CSTF2T, NIP7, DDX51, SBNO2, ARL14, CPNE1, TOE1, IL1RN, IFIT5, ZNF783, ZNF239, KRT6A, ZNF567, KLHL9, ARRDC4, ZNF136, SPRR2D, MTMR9, KCTD11, STX11, NT5DC3, MT1X, ZNF772, CLDN8, RCAN1, TTC14, BMP6, BIRC3, ZNF124, GSAP, HIVEP1, MT1M, ALDH1B1, ZNF841, RAB11FIP1, CXCL8, UTP14A, ESM1, TAF5L, UGCG, PRDM1, CXCL5, CCL20, IKBKE, ASB1, FASTKD2, KLF2, RGS4, NANP, HPS6, TRNT1, IL12A, ZNF17, CHMP6, CSTF2, MT1F, CHDH, CLDN23, ZNF701, JMJD4, ARMCX2, IGFL1, SPINK7, ANGPTL4, TUFT1, EDN1, POLR1G, ZNF12, GRHL3, PDLIM5, LAMC2, GBP1, IFIT2, RBM12, DICER1, PRMT6, KRT7

Column: ncomms14122-s6.xlsx-2_fold_down-TargetID
Genes (80): S100PBP, JMY, SEMA4C, ATF4, GUCY1A1, NSUN7, PHF3, VPS37D, PRIM2, ZMYND8, HOXA11, MYB, ARID3B, ERF, OTUD1, CLK3, HOXA13, PSRC1, HEY1, ZCCHC24, EZH2, ARID2, PMAIP1, ARL4A, ACOT2, ARHGAP24, PHF21A, E2F7, NUPR1, SLC38A2, DEPTOR, PHLPP1, PXK, ZNF385D, CRYBB2, SLC25A29, HEXIM2, RSRC2, NAA16, SSR2, TOB1, RNF144B, NEDD9, GEM, NDE1, FAM24B, SERTAD3, ALB, SHANK2, LARP6, GRHL2, SNX15, ABCC5, EIF5, ANKRD50, HOXA10, PARD3, SDCCAG8, EFNA1, CDKN1B, RPS29, ABHD4, FOXA2, ARHGEF2, HOXC13, HOXA9, N4BP2L2, TAF8, GRB7, ID2, JAG1, ANKRD10, RGS17, PAX6, PHLDA1, ZNF618, ZNF467, BCL6, TRIB3, GSE1

Column: ncomms14122-s6.xlsx-P_0_01_all_genes-TargetID
Genes (1174): GEM, KLHL20, UBE2G1, DUSP3, AASDHPPT, KRT6C, CCNK, ANKFY1, GNE, MSX1, ZNF558, PYCARD, RAI1, PRAG1, RRP12, CDC42EP4, HSPA1B, PDGFB, SMTN, KRT7, LAMC2, ZNF773, NOB1, LIX1L, WWC1, SAP130, PELP1, TIPE1, BIRC2, PKNOX1, CHAMP1, SLC41A3, SNAPC4, FAM110A, USPL1, ZNF550, MEST, ZNF614, SLC25A24, UIMC1, CD59, APBB3, ARL14, IL1B, TAF5L, KBTBD8, ADAMTS1, NOAZFP, LSG1, KLHDC8B, PLIN4, GPX8, MT1F, KRCC1, RPL26L1, CCL20, SMAD3, SFPQ, PRDX5, SINHCAF, AP3M1, NSMCE2, SCO1, ARHGEF3, UBAP1, GABARAPL1, GMDS, TAF7, FEZ2, TACSTD2, ZNF559, SAMD8, ITPRIPL2, UBXN2A, IL4R, MRPL35, ARMC5, ERF, CACNB3, SRP9, TRMT10C, HAUS1, NOP58, NEXN, RNASEH2A, DDX11, CDKN1A, KLF13, KRT34, GPRASP2, ACKR3, AP4B1, CDKN2C, ZBTB45, FOSB, PHACTR4, FNTB, MYPOP, ZNF841, ANKRD1, MNT, SRXN1, SETMAR, GTPBP4, IKBKE, POP1, HEY1, MED13, METTL21A, POLR2D, RPAP3, DUSP10, TFAP2A, CENPM, ALDH1B1, KHDC4, ALDH3B1, HDGF, ARHGAP24, LAMB3, HSPA2, MAP6D1, SPINK7, KRT80, DEPTOR, HSPA13, TERF1, LAMA3, MICA, ZBTB2, CTR9, PMEPA1, HIVEP1, FRMD8, HOXB5, MT1A, ATF3, FNIP1, ZNF443, EXOSC3, ZBTB24, BRD3, RCL1, NIP7, B4GALT4, GPRC5C, EIF5, RGS17, USP11, ZNF266, ZNF667, PPIF, BCL2L1, TMEM138, CORO1C, CEMIP2, TNFRSF10B, ZNF548, RAB21, DNAJC30, WT1, OAT, NOCT, RTL6, RANBP6, OTUD1, RGS4, NAT10, HNRNPM, HOXA11, PDLIM5, RASL11B, TP53RK, PHF13, ADRB2, ZNF610, CDK5R1, SGK1, TP53BP2, GPT2, ZNF350, USP16, YJU2B, HOXC6, PPM1H, ZNF296, CDKN2AIP, ZNF791, ANGPTL4, ZNF17, JADE2, ANG, MRPL3, LMO4, TADA1, KLHL18, MSL3, SPRED2, CAV2, NFE2L3, UBE2K, MTRR, FAM24B, VPS36, SIAH1, POLR1E, TOR1AIP1, PTPRE, ABHD10, ARL15, GSAP, EPM2AIP1, BAG5, NR3C2, PPARG, CYB561D1, NR2C2AP, RFESD, OSBPL9, SERPINB1, RGS10, DDX1, GEMIN4, EFNB2, FLNA, TAF1C, S100PBP, RHBDL2, CSTF2, OSBPL7, NACC2, DBR1, ZNF468, ONECUT2, KRT75, GRB7, NABP1, SRF, FBXL6, RPS9, CCP110, DICER1, ST3GAL1, PSPH, IL7R, TTC5, ARL4A, AVL9, DCAF4, RND3, MT1G, PMAIP1, RIMKLA, NSUN7, ZNF562, ACTN1, IL6, NOP56, STK38L, PYM1, COMT, TXNRD1, MAFF, BAZ2B, GPAM, RELB, PHAX, MMGT1, CXCL1, ANKRD37, FGFBP1, STX8, NECAP1, GSE1, INF2, CLDN23, NFX1, LYPD6B, PURB, RXRA, SRFBP1, TIMM9, ZNF613, EFNA4, PHLPP2, RPUSD4, SRP72, WDR43, AGPAT5, DNAJC11, ARHGEF16, ALG6, MEF2C, CCDC97, NFKB1, OSGEPL1, ZBTB22, ZNF16, ACOT2, PCDH7, CHSY1, ZNF420, SNX15, ZNF394, KRTAP1-5, XKR8, STK36, AFAP1L1, RRBP1, KAZALD1, IL24, AKIRIN2, ATF2, EIF3B, ACTB, CNOT8, TAF8, PAX9, TMEM158, CXCL5, FUT4, TRIM9, ARSK, ZNF202, OSBP2, FRMD6, UTP3, ZNF567, DHX35, ARHGEF2, TFPI, CPA4, EFNA1, DYNLL1, ZNF451, CSTF2T, CHDH, SLC16A3, TM2D2, SLC25A10, TRNT1, KRTAP2-1, CEBPZ, NUCLEOLIN, ZBTB14, HBEGF, SLC29A3, EXOC3, PWP1, PARD6A, KCTD8, PUS1, TMEM64, TPCN2, SURF6, ZNF783, KLHL9, ZNHIT6, ACTRT3, MBLAC2, AHCTF1, TRMT61A, IFIT5, ICOSLG, TDG, ZNF277, PRPF4, ESM1, ZNF816, MTMR9, TTC14, REV1, ADO, RPIA, DDX51, NFKB2, TOE1, ISG20L2, DKC1, ARHGAP12, KMT5B, PARP12, LIPT1, NKRF, UGCG, GPER1, PTCD1, RMDN3, NOL6, SAMD9, STYX, YWHAE, HCCS, TRAF6, DPH5, ZC3HAV1, CTTN, ZNF813, RRP15, FAM43A, ZNF721, PIGW, PICK1, OTUD6B, CPEB3, ZHX2, PRDM1, TM2D3, ABCF1, MTERF1, CHCHD7, RGS2, WTAP, PNISR, NOP2, MTDH, PLS3, NDE1, SRSF1, SRSF2, ZNF697, RPL13A, ZNF696, INHBB, GORAB, TTPAL, EMP1, ZNF581, RPL37, GCHFR, NUP98, CSTF3, S100A4, UTP15, KRT6A, SLC35A5, HHEX, SPRR2D, PGBD2, NHSL3, ZPR1, TMEM160, RERE, MAP3K1, PLCL2, UBALD2, AMDHD2, TADA2A, PPRC1, ZNF23, XPC, GLMN, SRSF3, DPP7, IGFL1, CLK3, CPSF2, ZNF551, BRIX1, ZFP36, GALK2, MGMT, ZMYND8, IER3, TMEM177, ZNF12, USP24, REPS2, FZD9, DHX37, DTX2, MGAT2, ZNF83, KRT17, SNTB1, LACTB, BAZ1A, RPS29, PAX6, DUS3L, MYD88, KRT15, TGFA, CDKN2A, RPL14, HSPA8, TNFRSF1B, TESK2, FBXO30, TMEM185B, RBM45, LAD1, NUAK2, CLDN8, EXOSC6, SLC37A1, HSPH1, SNRPN, CALD1, RBM14, ZCCHC24, SS18L1, PIAS1, NUFIP1, LOXL4, ASB7, TPMT, EZH2, ENC1, RBM4B, KBTBD6, GATAD2B, B3GALT6, METTL13, SERPINB2, RIOK1, FAM131A, SNRNP35, EDN1, ZNF274, EXT1, NUDCD1, OSR1, GABPB2, RARS1, TNFAIP3, TMEM117, ADAMTS6, ARID2, MPV17, MAP2K3, PRKDC, SYNM, ATG16L1, PHF21A, KCNG1, ING1, STK17B, HOXA10, TMEM209, PCLAF, TMEM17, IL12A, MFSD8, OGT, UGT2B7, LTB, RAB23, CEMIP, ABCC5, CGN, ARID4B, PAQR3, PAIP2, POTEM, TSC22D1, ZNF529, CPSF6, RBM6, YWHAG, DYRK2, MRS2, PLPP6, ZNF302, NR2C1, DUSP1, ZC3H12C, SH3BP4, ARID3B, G0S2, BCLAF1, PMM1, CASP7, MARS2, WDR5, OASL, SLC4A5, HPS6, JMJD4, PSRC1, SPATS2, UBALD1, BRPF1, ZNF565, L3MBTL2, ARRDC4, PXK, ARL5B, PBX2, CCT6A, F11R, BDNF, CRYBB2, PIGM, CYP20A1, PFKFB4, RIOX2, FST, NOC3L, ARID4A, ACTL6A, KLF2, KTI12, CCNB1IP1, USP38, PURA, DKK1, SCN9A, MSTO1, ABCF2, DHFR2, RABGAP1, MT1M, TFB1M, SLC35G1, IP6K2, ZNF695, BYSL, BRWD1, FOXO1, RCAN1, ERGIC2, DDX21, ZNF281, ZNF18, ALAD, NAA16, TPM4, ZNF658, TRIM21, SYNCRIP, KCTD9, ZNF136, TRIM47, OTULIN, ACP6, ZNF772, ATF4, ETS1, BCL6, PHLDA1, MID2, HOXA13, PHLPP1, MMP1, SLC35F2, JAG1, DPH2, ZNF239, SRSF5, PALMD, SRSF7, YOD1, RBBP4, EIF3J, PRCP, ZNF830, RRP1B, PFDN4, TGM2, RSBN1, FZD8, RARA, DENND3, PLD6, DEFB103B, SRSF6, CPT2, RPS4X, MYL12A, NDUFS7, NBN, MOCS3, ID2, SSBP1, RAB1A, CD24, DDX18, ANKRD10, TNFRSF10A, AIP, SNTB2, QTRT2, MYH9, KPNA2, FICD, TMEM145, CYCS, TLCD3A, HNMT, UTP14A, ZUP1, NSUN2, ZNF134, ALB, RBM12, PDS5B, FKBPL, SYF2, RBM12B, EIF5A2, RIPK2, ABHD4, ZNF467, ZNHIT3, EPOR, ANKRD16, ZNF543, TSPYL5, TFIP11, VEGFA, WDR37, PFAS, HINFP, PDE12, SDHC, PFKFB2, GCH1, EXOC8, SRSF8, NFKBIE, PPAN, CDC5L, GRHL2, ZNF761, CDKN1C, ZNF649, ZNF343, PRMT6, HCAR1, GFM1, SLC5A6, PMM2, SDAD1, MYADM, ZNF317, PRR14, SERTAD3, UGP2, LYRM4, LHX6, LMO7, ORMDL3, RNF41, IRF1, SIPA1, IRAK2, MT1E, POLR1G, CTDSPL, PHRF1, PHF3, FERMT1, CXCL8, PTGS2, LTV1, MIPOL1, ARIH2, PTGER4, DAPP1, NFIC, GRPEL1, LARP6, LYAR, JDP2, SLC30A7, GRWD1, RNF144B, THAP1, AZIN1, MAK16, FNTA, LETMD1, DEF8, FBXO32, FYN, SCNN1D, ZNF618, BMP6, SNAPC1, ZFAND2A, PSME3, SNAI2, SLC7A6, JUNB, VCL, UBTD2, DDX47, RAN, NCOA6, MIGA1, FCMR, PMP22, ZRSR2, PLK2, GPR87, NDUFA11, USP14, WDR89, THBS1, HOXA9, GUCY1A1, ZNF670, YRDC, TGIF1, BIRC3, METTL1, ZNF124, RAP1GAP2, HOXC8, UBL4A, MED7, IGFBP5, SPRY1, ZNF91, NOL11, PHF19, LRRC28, EPHA2, SPIN4, ATXN7L2, CENPA, CYP1B1, UBE2O, ZNF256, NUP50, MYC, SPSB3, VMA12, RBM28, PLEKHA2, PTTG1, NOL8, NEDD9, CCDC102A, PDCD7, KIFBP, COL5A2, CHPF2, EMC1, HES1, NGEF, SCHIP1, RBPMS, BRMS1L, FOXD1, ZYG11B, USP12, AMY1A, IRS2, NEDD4L, SFMBT1, DENR, TCP1, FNDC3A, TSR1, PREPL, TNIP1, SALL2, ISOC1, HSCB, EIF4E, SLC39A9, SLC25A29, EI24, ANXA11, ZNF544, PRAC1, WDR33, NEK2, CYP4B1, MKKS, SMARCAD1, DDX17, RPP40, LRRC3, NUPR1, PTPN2, HNRNPH3, PPAT, PHC2, KLHL21, MPHOSPH10, ZNF473, TNFRSF19, ALDH1A3, HECA, KRT6B, CLCF1, PANX1, TRIM2, ARMCX5, CSNK1A1, ISCA1, SBNO2, TOB1, RAB11FIP1, CCN1, CDV3, CHMP6, AFG2B, SLC11A2, ETV5, TAGLN, FJX1, ALG3, ACTG1, LRRC57, ANAPC1, KLHDC4, NANP, FA2H, ECHDC2, MRPS17, TENM4, WDR20, ZNF746, SSR2, SEMA4C, SDCCAG8, MET, ZNF385D, KLF10, RHBDF1, PDSS1, GBP1, SERPINE1, TSLIG3A, ANKRD49, ITGA3, DNAJB6, POLR1C, GLIPR1, HSP90AA1, MAT2A, ZNF777, DENND6A, ZNF701, WDR1, LCMT2, PALLD, TRMT6, ANKRD50, ALS2, TFAM, MOB4, CLDN1, HEXIM2, ZFAND2B, ASB1, ZNF586, PLOD2, G3BP2, MPRIP, EID2B, RBM38, EDEM3, ACTG2, EIF4A3, CXXC5, ERBB3, CCND1, SRSF4, YARS2, CHURC1, IL32, MRPL43, IRF9, PUS3, AKAP12, ABCE1, TNRC6B, SAFB, AMY1B, DIDO1, GNL1, PTPRR, ATP6V1B2, MT1X, MARVELD2, ATF5, FAM13A, LSM3, ZC3H10, CDKN1B, NT5DC3, POLR3A, ZNF200, DEDD2, GSPT2, HOXC13, ZNF800, HOXA5, PNO1, CSF2, PLAUR, PPIL1, SOX9, JMY, PRIM2, ZBTB17, WDR4, CRY2, TBCC, ULBP2, PYROXD1, PPP2CA, DCUN1D4, FAHD1, TUFT1, CCN2, RIOK2, CERT1, CTPS1, ARMCX2, DENND4C, DDAH1, EHD1, HSPA1A, CSNK2A2, KCTD11, UQCR10, TRA2B, ZNF26, LRRC42, NDRG1, CIPC, DAGLA, CPNE1, ALG10B, COPE, TICAM2, DNAJB1, ANKRD17, PPARGC1B, NPTX1, ARSB, ZNF469, GNL2, DSTYK, GTF2IRD1, MT2A, ADM, DSTN, CD83, TRIB3, SLC30A1, ZNFX1, WDR5B, IL1RN, H2BC21, ACTN4, AUH, SMN1, ZNF680, TYW2, ZHX3, RRS1, BTBD3, BLTP3A, BIK, RHOB, LPGAT1, URB2, TELO2, SIAH2, MOAP1, DOLK, RNF213, ZNF250, PUM3, RASSF7, BCL7B, LIPA, ABHD14A, GABPB1, SMPDL3A, SREBF1, MRPL34, CBL, KLHL8, AMY1C, PHLDB2, ZNF561, SIN3B, ZNF35, CBLL1, FCHSD2, FKRP, TUT1, BEND7, LRRC58, DDX28, ZNF827, TRIP4, MSRB2, DCP2, GTPBP8, ZNF416, GADD45B, RSRC2, FASTKD2, SIK1, FOXA2, PABPC1, PLAU, HOXB13, LRRFIP2, DET1, EZR, PARD3, GPATCH4, CDK19, ATP2A2, WRNIP1, ZBTB9, IFIT2, ICAM1, LIN54, MYB, SOX13, POLR1F, ARSD, HSF2, UTP23, ZNF485, ZNF215, FAM50B, WAC, GRHL3, STRN3, LIF, TFB2M, SEH1L, CLK1, TIAL1, BACH2, SNRK, SOX4, RIT1, TTC4, TTLL11, YTHDF2, TRIP10, PFKFB3, DDX42, TTC9C, UBE2N, MT1H, FSTL3, TGFB2, SHANK2, VPS37D, SLC38A2, OXTR, POMT1, STX11, SOCS4, RNF144A, DHX36, ZBED5, IRX2, ZNF525, CCT8, MCL1, E2F7, CCNG2, PPIE, CCNT2, DYRK1A, GALNT4, ATOSB, TANK, N4BP2L2
